Paper: PMC7519516
Source: Rummagene, which extracts columns of genes from supplementary tables. Genes are given as human symbols even where the study used another organism, and not in the table's order.

Column: 40659_2020_Article_310.nxml--Protein
Caption: polymerase (PARP) is a nuclear enzyme that plays a role in DNA damage repair [**1**]  List of MATR3-interacting proteins identified by TAP-MS analysisMATR3DBC1LARP1UPF1FASNPAICSEWSR1USP10NCKAP1QKINUDT21SFPQCPSF1NONOCFL1GEMIN5TAF15OLA1BRECHEK1PDK1
Genes (20): BABAM2 CFL1 CHEK1 CPSF1 EWSR1 FASN GEMIN5 LARP1 MATR3 NCKAP1 NONO NUDT21 OLA1 PAICS PDK1 QKI SFPQ TAF15 UPF1 USP10
